Paper: PMC12711006
Source: Rummagene, which extracts columns of genes from supplementary tables. Genes are given as human symbols even where the study used another organism, and not in the table's order.

Column: pone.0338880.s006.pdf-0-IL1RN
Genes (17): ACKR1, IFNGR1, IL1R1, MEP1A, CXCL1, KDM3A, PPARG, STAT1, MMP3, ACTN4, SDR9C7, CXCR1, CXCR2, MMP9, CXCL6, LCN2, BPIFB3
